Source: Rummagene, which extracts columns of genes from supplementary tables. Genes are given as human symbols even where the study used another organism, and not in the table's order.

Genes (18): NOS2 DRD4 MAPK7 BMP4 MAPK1 PTK2 MAPK12 ABCB1 MAPK14 CREB1 NOS3 PXN POR AR NOS1 NR3C1 DRD2 MAPK3
Column: cmar-13-1189.nxml--Name
Caption: with sinomenine and original ligands via hydrogen bonds and hydrophobic contact are summarized in **Table 3**  The Amino Acid Residue of Targets Which Interacted with Sinomenine and Original Ligands via Hydrogen Bonds and Hydrophobic ContactMAPK1SinomenineNOS1NOS2NOS3NR3C1

Genes (5): NOS3 NOS1 MAPK1 NR3C1 NOS2
Column: cmar-13-1189.nxml--Gene

Paper: PMC7881794
